Paper: PMC10221808
Gene lists read by software from the paper's tables and supplementary files (Rummagene). Names were converted to human gene symbols, whatever the organism studied; row order is not kept.

Column: pathogens-12-00664.nxml--Unnamed_0
Genes (15): IL13 IL9 IL15 IL1RN IL4 CCL5 IL2 IL7 IL17A IL6 CCL2 CXCL10 IL10 VEGFA IL5
